Paper: PMC6590039
Source: Rummagene, which extracts columns of genes from supplementary tables. Genes are given as human symbols even where the study used another organism, and not in the table's order.

Column: jcav10p2892.nxml--Gene
Caption: SYBR® Green Master Mix (ABI, USA). Primers and annealing temperatures are listed in Table **1**  Primers used for RT-qPCR analysis of gene expressionSTAT3MMP2MMP9CyclinD1IL-6GAPDH
Genes (5): GAPDH, IL6, MMP2, MMP9, STAT3
